Source: Rummagene, which extracts columns of genes from supplementary tables. Genes are given as human symbols even where the study used another organism, and not in the table's order.

Genes (10): BRCA1 BRCA2 DNA2 EXO1 MRE11 RAD51 RMI1 RMI2 TOP3A WRN
Column: 41467_2024_52189_MOESM1_ESM.pdf-3-BLM_1

Paper: PMC11379943
